Paper: PMC10730534
Gene lists read by software from the paper's tables and supplementary files (Rummagene). Names were converted to human gene symbols, whatever the organism studied; row order is not kept.

Column: 41531_2023_Article_615.nxml--Gene
Caption: fly Drosophila and the zebrafish Danio rerio76. and all species have orthologs for parkin77–80, DJ-**1**  Targets of genetic factors associated with Parkinson’s disease genetic risk factors interacted with environmental toxicant in Parkinson’s disease175PARK1PARK2PARK6PARK8PARK9PARK13PARK14PARK22PARK23PARK7
Genes (9): ATP13A2 CHCHD2 HTRA2 LRRK2 PARK7 PINK1 PLA2G6 SNCA VPS13C

Column: 41531_2023_Article_615.nxml--Nomenclature
Genes (10): ATP13A2 CHCHD2 HTRA2 LRRK2 PARK7 PINK1 PLA2G6 PRKN SNCA VPS13C
